Gene lists read by software from the paper's tables and supplementary files (Rummagene). Names were converted to human gene symbols, whatever the organism studied; row order is not kept.

Genes (15): ACTB, ADIPOQ, AZU1, CHRDL1, DCD, FLG, LCN1, MYDGF, NENF, PI3, PTPMT1, PTX3, SFRP2, SPARC, TIMP1
Column: 1559-0275-11-29.nxml--Gene_symbol
Caption: algorithms Mascot, SEQUEST and X! Tandem against NCBI RefSeq 59 human protein database containing 36,2**1**  A partial list of novel proteins identified in this studyLCN1TIMP1SPARCCHRDL1DCDC19orf10PI3ADIPOQSFRP2PTX3PTPMT1FLGACTBAZU1NENF

Genes (1188): A1BG, A2M, ABCF3, ABHD12B, ABHD14A, ABI3BP, ACHE, ACP2, ACTB, ACTBL2, ACTC1, ACTG1, ACTN1, ACTR1A, ACTR1B, ACTR2, ADA2, ADAM9, ADAMTS1, ADAMTS13, ADCY1, ADGB, ADGRB2, ADGRL1, ADGRL3, ADIPOQ, ADSL, AEBP1, AFM, AGA, AGL, AGRN, AGT, AHCY, AHSG, AKR1B1, AKR7A2, ALB, ALDH1A1, ALDH1A3, ALDOA, ALDOC, AMBP, AMBRA1, ANGEL2, ANGPTL1, ANGPTL7, ANK2, ANO5, ANP32B, ANXA1, ANXA5, AP5S1, APCDD1, APCS, APLP1, APLP2, APOA1, APOA2, APOA4, APOB, APOC3, APOD, APOE, APOH, APOL1, APOM, APP, AQP5, ARAP2, ARF1, ARFIP1, ARG1, ARHGAP1, ARHGDIA, ARHGDIB, ARL3, ARMC7, ARMCX2, ARPC2, ARPC4, ARSA, ARSB, ARSF, ASAH1, ASH1L, ASPH, ATF6, ATIC, ATP5F1B, ATP5MF, ATP5PB, ATP6AP1, ATP6AP2, ATP6V1A, ATP6V1E1, ATRN, ATXN7L1, AXL, AZGP1, AZU1, B2M, B3GALNT1, B3GNT9, B4GALT1, BAIAP2, BASP1, BCAM, BCAN, BCHE, BCL6, BCL9L, BDH2, BFSP1, BFSP2, BHMT, BLVRA, BLVRB, BMS1, BOC, BPGM, BPI, BSG, BTD, C10orf71, C14orf39, C1QA, C1QB, C1QC, C1QL3, C1QTNF3, C1QTNF4, C1QTNF5, C1R, C1RL, C1S, C2, C3, C4A, C4B, C4BPA, C4B_2, C5, C5orf15, C6, C7, C8A, C8B, C8G, C8orf82, C9, CA1, CA10, CA11, CA2, CACHD1, CACNA1I, CADM1, CADM2, CADM4, CALM2, CALR, CANT1, CAP1, CARHSP1, CARTPT, CASP14, CAST, CAT, CBFA2T2, CBLN1, CBR1, CCDC121, CCDC146, CCDC18, CCDC9, CCL14, CCN2, CCT2, CCT4, CCT5, CCT8, CD14, CD163, CD37, CD44, CD55, CD59, CD74, CD84, CD93, CD99L2, CDC14A, CDH11, CDH13, CDH2, CDH4, CDH6, CDHR1, CDON, CENPF, CEP162, CFB, CFD, CFH, CFHR1, CFHR2, CFHR3, CFI, CFL1, CGN, CGREF1, CHD5, CHGA, CHGB, CHI3L1, CHL1, CHRDL1, CHST10, CHUK, CIMAP1D, CLASRP, CLEC3B, CLIC1, CLMP, CLN5, CLSTN1, CLSTN2, CLSTN3, CLTC, CLU, CLUL1, CNDP1, CNDP2, CNMD, CNOT1, CNTN1, CNTN2, CNTN4, CNTNAP2, COA1, COCH, COIL, COL11A1, COL15A1, COL18A1, COL1A1, COL1A2, COL22A1, COL2A1, COL5A1, COL6A1, COL6A2, COL6A3, COL9A1, COL9A2, COLEC12, COMP, COPS4, COQ3, COTL1, COX20, CP, CPAMD8, CPB2, CPE, CPM, CPQ, CPVL, CR2, CREG1, CRISP3, CRISPLD1, CRMP1, CRTAC1, CRYAA, CRYAB, CRYBA1, CRYBA2, CRYBA4, CRYBB1, CRYBB2, CRYBB3, CRYBG3, CRYGA, CRYGB, CRYGC, CRYGD, CRYGS, CRYL1, CRYZ, CSF1, CSF1R, CSNK2A3, CST3, CSTB, CTBS, CTNNA1, CTSA, CTSB, CTSC, CTSD, CTSF, CTSG, CTSH, CTSL, CTSS, CTSZ, CUTA, CYB5R2, CYCS, CYRIB, DAB1, DAG1, DBI, DCD, DDAH1, DDT, DDX51, DDX53, DEFA1B, DGKH, DIDO1, DIPK1C, DKK3, DLX6, DNAH12, DNAJC21, DNAJC6, DNASE2, DNER, DOCK3, DOCK5, DPP7, DPYSL2, DRC2, DSC1, DSG1, DSG2, DSP, DSTN, DYNC1H1, DYNC2H1, EBI3, ECM1, EEA1, EEF1A1, EEF1G, EEF2, EFEMP1, EFEMP2, EFNA1, EGFLAM, EGFR, EIF4A1, EIF4A2, EIF4E, ELANE, ELOC, EMILIN1, EN1, ENO1, ENO2, ENOPH1, ENPP2, EPB41, EPDR1, EPHA10, EPHX2, ERAP1, ERBB4, ERCC4, ESD, ETV1, EXTL2, EXTL3, F10, F12, F13A1, F13B, F2, F5, F8, F9, FABP5, FADS3, FAM184B, FAM20B, FAM20C, FAM3C, FBLN1, FBLN2, FBLN7, FBN1, FBXO17, FCGBP, FCGR3A, FCN3, FEM1C, FETUB, FGA, FGB, FGF8, FGFBP2, FGFBP3, FGFR1, FGG, FLG, FLNA, FLT1, FMOD, FN1, FRY, FRZB, FSTL1, FSTL4, FSTL5, FTL, FUCA1, FUCA2, FXYD6, FYN, FZD6, G6PD, GAA, GAL3ST4, GALC, GALNT1, GALNT18, GALNT2, GALNT7, GANAB, GAPDH, GARIN4, GAS6, GATD1, GBA1, GBF1, GC, GDF11, GDI1, GDI2, GEMIN5, GFAP, GFRA2, GGH, GLB1, GLOD4, GLUD1, GM2A, GNAS, GNB1, GNB1L, GNPTG, GNS, GOLIM4, GOLM1, GOT1, GPD1, GPI, GPNMB, GPR37, GPX2, GPX3, GPX5, GRAMD1B, GRHPR, GRIA4, GSDMC, GSN, GSPT1, GSR, GSS, GSTM2, GSTM3, GSTP1, GSTT1, H1-2, H2AC14, H2BC11, H2BC14, H2BC5, H3-5, H4C1, HABP2, HAPLN1, HAPLN3, HBA2, HBB, HBD, HCN1, HDAC11, HDGF, HDHD2, HEG1, HELZ, HEPHL1, HERC6, HEXA, HEXB, HGD, HGF, HGFAC, HINT1, HIVEP2, HIVEP3, HLA-A, HLA-B, HMGB1, HOXA13, HOXA6, HP, HPR, HPRT1, HPX, HRG, HS6ST1, HSP90AA1, HSP90AB1, HSP90B1, HSPA12B, HSPA13, HSPA1A, HSPA5, HSPA8, HSPB1, HSPG2, HTATSF1, HTR1D, HTRA1, HTT, HYOU1, ICAM1, ICOSLG, IDH1, IDI1, IDS, IGF2, IGF2R, IGFALS, IGFBP2, IGFBP4, IGFBP5, IGFBP6, IGFBP7, IGLL1, IGLL5, IGLON5, IL17F, IL6, IL6ST, IMPG1, IMPG2, INTS12, INTS13, IPO5, IQSEC2, ISLR, ITCH, ITGA2B, ITGAL, ITIH1, ITIH2, ITIH3, ITIH4, ITIH5, ITM2B, ITM2C, JAM3, JCHAIN, JUP, KANSL1, KANSL2, KCNRG, KCNU1, KCTD12, KCTD4, KDM7A, KIAA1671, KIF16B, KIR2DS4, KLC4, KLHL1, KLK11, KLKB1, KNG1, KPNB1, KRT1, KRT10, KRT14, KRT16, KRT2, KRT20, KRT27, KRT5, KRT6A, KRT77, KRT78, KRT9, L1CAM, L1TD1, LAIR1, LAMP1, LAMP2, LBP, LCN1, LCN2, LCOR, LCP1, LDHA, LDHB, LGALS1, LGALS3, LGALS3BP, LGMN, LGSN, LHX9, LILRA3, LILRB2, LIN28B, LINGO3, LMAN2, LRG1, LRIT1, LRP1, LRP2, LRRC4B, LRTM1, LSAMP, LSP1, LTBP2, LTBP3, LTF, LUM, LUZP1, LYNX1, LYPLAL1, LYVE1, LYZ, MAN1A1, MAN1C1, MAN2A1, MAN2A2, MAN2B2, MANBA, MANEAL, MAP3K19, MAP3K4, MAPK1, MAPRE1, MARCKS, MAX, MBD3, MBTD1, MCAM, MCFD2, MCM3AP, MDH1, MDH2, ME1, MED1, MEGF8, MEIS2, MESD, MET, METRN, METRNL, MEX3A, MFAP2, MFAP4, MFRP, MGARP, MGAT1, MGAT5, MICOS10-NBL1, MIF, MINPP1, MMP2, MMP9, MNDA, MPO, MROH2A, MRPL13, MRPS10, MSH4, MSN, MST1, MSTN, MTOR, MTPN, MUC16, MUC19, MUC5AC, MVB12B, MXRA7, MXRA8, MYDGF, MYH10, MYL6, MYO9B, MYOC, MYSM1, MZT1, N4BP3, NAGA, NAGLU, NAP1L4, NCAM1, NCAN, NCKAP1, NDRG1, NDUFA11, NDUFA13, NDUFB4, NDUFC2, NEB, NECAB1, NECTIN1, NECTIN2, NEGR1, NEK11, NELFB, NELL2, NEMF, NENF, NEO1, NETO1, NEU1, NFASC, NGFR, NID1, NID2, NKX2-5, NLGN4Y, NLRP4, NLRP8, NMD3, NME1, NPC2, NPEPPS, NPPC, NPTX1, NPTX2, NPTXR, NPVF, NRCAM, NRIP1, NRP1, NRP2, NRXN1, NRXN2, NRXN3, NSG1, NT5DC2, NTM, NTNG1, NUCB1, NUCB2, NUDT16L1, NUDT5, NUP133, NWD1, NXN, OAF, OBSCN, OLFM1, OLFM2, OLFML3, OMD, OMG, OPTC, OR1B1, OR1K1, ORM1, ORM2, OTOF, OTUD4, P2RX4, P4HB, PADI2, PALMD, PAM, PANK2, PAPLN, PAPPA2, PARK7, PATL1, PCBD1, PCCB, PCDHAC2, PCMT1, PCOLCE, PCSK1, PCSK1N, PCSK2, PDE6D, PDE8A, PDGFRB, PDIA3, PDIA4, PDIA6, PEBP1, PEBP4, PER2, PEX11G, PFKL, PFN1, PGAM1, PGD, PGK1, PGK2, PGLS, PGLYRP1, PGLYRP2, PHOX2B, PHPT1, PI16, PI3, PIGR, PIK3IP1, PIM1, PKD2, PKM, PLA2G15, PLAG1, PLB1, PLBD2, PLD3, PLEC, PLEKHA7, PLG, PLIN3, PLOD1, PLS3, PLTP, PLXDC1, PLXDC2, PLXNB2, PMVK, PNP, PNPLA4, PODN, POFUT2, POFUT4, POLR2H, POLRMT, POMGNT1, PON1, PON3, PPEF1, PPIA, PPIB, PPIP5K1, PPP1R42, PPP2CA, PPT1, PRADC1, PRAP1, PRCP, PRDX1, PRDX2, PRDX5, PRDX6, PRELP, PRG4, PRKAR1A, PRKCSH, PRNP, PROC, PROCR, PROS1, PRR11, PRSS3, PRSS35, PRTN3, PSAP, PSMA1, PSMA2, PSMA3, PSMA4, PSMA5, PSMA6, PSMA7, PSMB1, PSMB2, PSMB3, PSMB4, PSMB5, PSMB6, PSMD11, PSMD8, PTGDS, PTK7, PTN, PTPMT1, PTPRD, PTPRF, PTPRG, PTPRS, PTPRT, PTPRZ1, PTX3, PVALB, PVR, PYGB, QPCT, QRICH2, QSOX1, QSOX2, RAB11A, RAB15, RAB31, RAB34, RAB6B, RABL3, RAC1, RACK1, RAI14, RALBP1, RAN, RARRES1, RARRES2, RBP1, RBP3, RBP4, REEP1, REG1A, RELN, RELT, RGSL1, RIC8B, RIF1, RIMS1, RIMS4, RNASE1, RNASE2, RNASE4, RNASET2, RNH1, ROBO1, RPS11, RPS2, RPS20, RPS27A, RPS3, RPS3A, RPS6KA6, RPS9, RPSA, RS1, RTBDN, RTN4, RTN4RL2, RUFY2, S100A4, S100A6, S100A7A, S100A8, S100A9, S100B, S100P, SAA4, SACK1C, SACK1H, SAG, SCG2, SCG3, SCG5, SCNN1A, SDC4, SDF4, SDK1, SELENBP1, SELENOF, SELENOP, SELL, SEMA3A, SEMA3B, SEMA3F, SEMA4B, SEMA6A, SEMA6D, SEMA7A, SENP3, SENP6, SERPINA1, SERPINA10, SERPINA3, SERPINA4, SERPINA5, SERPINA6, SERPINA7, SERPINB1, SERPINB11, SERPINB3, SERPINB6, SERPINC1, SERPIND1, SERPINE1, SERPINE2, SERPINE3, SERPINF1, SERPINF2, SERPING1, SERPINI1, SETX, SEZ6, SEZ6L, SEZ6L2, SFRP2, SGF29, SHANK1, SHBG, SHC3, SHMT1, SHQ1, SIAE, SLAIN2, SLC17A2, SLC25A11, SLC25A16, SLC25A18, SLC25A4, SLC2A11, SLC38A10, SLC39A10, SLC3A2, SLC4A2, SLC51B, SLX4, SLX4IP, SMPDL3A, SNED1, SNX13, SNX14, SNX29, SOD1, SOD2, SOD3, SORCS1, SORD, SORT1, SOX2, SPARC, SPARCL1, SPOCK1, SPOCK2, SPOCK3, SPON1, SPP1, SPRING1, SPTAN1, SPTB, SPTBN1, SRPK2, SSPN, ST6GALNAC5, STATH, STC2, STIP1, STK26, STK31, SULF2, SYT14, SZT2, TAC3, TADA2A, TADA2B, TAOK1, TARBP1, TBCA, TCF20, TCN2, TCP1, TDRD7, TEFM, TEKTL1, TF, TFRC, TGFB2, TGFBI, THBS1, THBS4, THSD7A, THY1, TIMP1, TIMP2, TK2, TKT, TLN1, TM9SF3, TMEM132A, TMEM161A, TMEM192, TMEM63A, TMEM70, TMSB10, TMSB4X, TNC, TNFAIP6, TNR, TNRC6B, TNXB, TOB2, TP53I3, TPI1, TPM3, TPO, TPP1, TPR, TRAP1, TRH, TRIOBP, TRMT2A, TRMT61A, TRPC3, TSN, TTC34, TTN, TTR, TUBA1A, TUBA1B, TUBA1C, TUBB, TUBB1, TUBB4B, TXN, TXNL1, UBA1, UBAP1, UBB, UBE2N, UBE2O, UBE2V1, UBR1, UBXN7, UCHL1, UCK1, UGP2, UNC80, UPP1, UQCR10, VASN, VAT1, VCAM1, VCAN, VCP, VGF, VIM, VIPAS39, VMO1, VPS13D, VPS26A, VSIG10, VSIG4, VSTM2A, VSTM2B, VTN, VWA1, WDR1, WFDC1, WFDC2, WFIKKN2, WIF1, WNK2, WWC2, XIRP2, XPNPEP3, XYLT1, XYLT2, YIPF3, YWHAB, YWHAE, YWHAG, YWHAH, YWHAQ, YWHAZ, ZCWPW1, ZFR, ZFR2, ZMYM1, ZNF184, ZNF407, ZNF471, ZNF48, ZNF774, ZNF80, ZXDA
Column: 1559-0275-11-29-S1.xls-Vitreous_Protein_list-Unnamed_2
Caption: algorithms Mascot, SEQUEST and X! Tandem against NCBI RefSeq 59 human protein database containing 36,2**1**  Additional file 1: Table S1A complete list of proteins identified in the vitreous humor. This table provides a list of all the proteins identified in vitreous including their gene symbol, RefSeq accession, protein description, number of peptides, sequence coverage, reported subcellular localization, molecular function, biological process and domains/motifs  Click here for file

Genes (1180): A1BG, A2M, ABCF3, ABHD12B, ABHD14A, ABI3BP, ACHE, ACP2, ACTB, ACTBL2, ACTC1, ACTG1, ACTN1, ACTR1A, ACTR1B, ACTR2, ADA2, ADAM9, ADAMTS1, ADAMTS13, ADCY1, ADGB, ADGRB2, ADGRL1, ADGRL3, ADIPOQ, ADSL, AEBP1, AFM, AGA, AGL, AGRN, AGT, AHCY, AHSG, AKR1B1, AKR7A2, ALB, ALDH1A1, ALDH1A3, ALDOA, ALDOC, AMBP, AMBRA1, ANGEL2, ANGPTL1, ANGPTL7, ANK2, ANO5, ANP32B, ANXA1, ANXA5, AP5S1, APCDD1, APCS, APLP1, APLP2, APOA1, APOA2, APOA4, APOB, APOC3, APOD, APOE, APOH, APOL1, APOM, APP, AQP5, ARAP2, ARF1, ARFIP1, ARG1, ARHGAP1, ARHGDIA, ARHGDIB, ARL3, ARMC7, ARPC2, ARPC4, ARSA, ARSB, ARSF, ASAH1, ASH1L, ASPH, ATF6, ATIC, ATP5F1B, ATP5MF, ATP5PB, ATP6AP1, ATP6AP2, ATP6V1A, ATP6V1E1, ATRN, ATXN7L1, AXL, AZGP1, AZU1, B2M, B3GALNT1, B3GNT9, B4GALT1, BAIAP2, BASP1, BCAM, BCAN, BCHE, BCL6, BCL9L, BDH2, BFSP1, BFSP2, BHMT, BLVRA, BLVRB, BMS1, BOC, BPGM, BPI, BSG, BTD, C10orf71, C14orf39, C1QA, C1QB, C1QC, C1QL3, C1QTNF3, C1QTNF4, C1QTNF5, C1R, C1RL, C1S, C2, C3, C4A, C4B, C4BPA, C4B_2, C5, C5orf15, C6, C7, C8A, C8B, C8G, C8orf82, C9, CA1, CA10, CA11, CA2, CACHD1, CACNA1I, CADM1, CADM2, CADM4, CALM2, CALR, CANT1, CAP1, CARHSP1, CARTPT, CASP14, CAST, CAT, CBFA2T2, CBLN1, CBR1, CCDC121, CCDC146, CCDC18, CCDC9, CCL14, CCN2, CCT2, CCT4, CCT5, CCT8, CD14, CD163, CD37, CD44, CD55, CD59, CD74, CD84, CD93, CD99L2, CDC14A, CDH11, CDH13, CDH2, CDH4, CDH6, CDHR1, CDON, CENPF, CEP162, CFB, CFD, CFH, CFHR1, CFHR2, CFHR3, CFI, CFL1, CGN, CGREF1, CHD5, CHGA, CHGB, CHI3L1, CHL1, CHRDL1, CHST10, CHUK, CLASRP, CLEC3B, CLIC1, CLMP, CLN5, CLSTN1, CLSTN2, CLSTN3, CLTC, CLU, CLUL1, CNDP1, CNDP2, CNMD, CNOT1, CNTN1, CNTN2, CNTN4, CNTNAP2, COA1, COCH, COIL, COL11A1, COL15A1, COL18A1, COL1A1, COL1A2, COL22A1, COL2A1, COL5A1, COL6A1, COL6A2, COL6A3, COL9A1, COL9A2, COLEC12, COMP, COPS4, COQ3, COTL1, COX20, CP, CPAMD8, CPB2, CPE, CPM, CPQ, CPVL, CR2, CREG1, CRISP3, CRISPLD1, CRMP1, CRTAC1, CRYAA, CRYAB, CRYBA1, CRYBA2, CRYBA4, CRYBB1, CRYBB2, CRYBB3, CRYBG3, CRYGA, CRYGB, CRYGC, CRYGD, CRYGS, CRYL1, CRYZ, CSF1, CSF1R, CSNK2A3, CST3, CSTB, CTBS, CTNNA1, CTSA, CTSB, CTSC, CTSD, CTSF, CTSG, CTSH, CTSL, CTSS, CTSZ, CUTA, CYB5R2, CYCS, CYRIB, DAB1, DAG1, DBI, DCD, DDAH1, DDT, DDX51, DDX53, DEFA1B, DGKH, DIDO1, DIPK1C, DKK3, DLX6, DNAH12, DNAJC21, DNAJC6, DNASE2, DNER, DOCK3, DOCK5, DPP7, DPYSL2, DRC2, DSC1, DSG1, DSG2, DSP, DSTN, DYNC1H1, DYNC2H1, EBI3, ECM1, EEA1, EEF1A1, EEF1G, EEF2, EFEMP1, EFEMP2, EFNA1, EGFLAM, EGFR, EIF4A1, EIF4A2, EIF4E, ELANE, ELOC, EMILIN1, EN1, ENO1, ENO2, ENOPH1, ENPP2, EPB41, EPDR1, EPHA10, ERAP1, ERBB4, ERCC4, ESD, ETV1, EXTL2, EXTL3, F10, F12, F13A1, F13B, F2, F5, F8, F9, FABP5, FADS3, FAM184B, FAM20B, FAM20C, FAM3C, FBLN1, FBLN2, FBLN7, FBN1, FBXO17, FCGBP, FCGR3A, FCN3, FEM1C, FETUB, FGA, FGB, FGF8, FGFBP2, FGFBP3, FGFR1, FGG, FLG, FLNA, FLT1, FMOD, FN1, FRY, FRZB, FSTL1, FSTL4, FSTL5, FTL, FUCA1, FUCA2, FXYD6, FYN, FZD6, G6PD, GAA, GAL3ST4, GALC, GALNT1, GALNT18, GALNT2, GALNT7, GANAB, GAPDH, GARIN4, GAS6, GATD1, GBA1, GBF1, GC, GDF11, GDI1, GDI2, GEMIN5, GFAP, GFRA2, GGH, GLB1, GLOD4, GLUD1, GM2A, GNAS, GNB1, GNB1L, GNPTG, GNS, GOLIM4, GOLM1, GOT1, GPD1, GPI, GPNMB, GPR37, GPX2, GPX3, GPX5, GRAMD1B, GRHPR, GRIA4, GSDMC, GSN, GSPT1, GSR, GSS, GSTM2, GSTM3, GSTP1, GSTT1, H1-2, H2AC14, H2BC11, H2BC14, H2BC5, H3-5, H4C1, HABP2, HAPLN1, HAPLN3, HBA2, HBB, HBD, HCN1, HDAC11, HDGF, HDHD2, HEG1, HELZ, HEPHL1, HERC6, HEXA, HEXB, HGD, HGF, HGFAC, HINT1, HIVEP2, HIVEP3, HLA-A, HLA-B, HMGB1, HOXA13, HOXA6, HP, HPR, HPRT1, HPX, HRG, HS6ST1, HSP90AA1, HSP90AB1, HSP90B1, HSPA12B, HSPA13, HSPA1A, HSPA5, HSPA8, HSPB1, HSPG2, HTATSF1, HTR1D, HTRA1, HTT, HYOU1, ICAM1, ICOSLG, IDH1, IDI1, IDS, IGF2, IGF2R, IGFALS, IGFBP2, IGFBP4, IGFBP5, IGFBP6, IGFBP7, IGLL1, IGLL5, IGLON5, IL17F, IL6, IL6ST, IMPG1, IMPG2, INTS12, INTS13, IPO5, IQSEC2, ISLR, ITCH, ITGA2B, ITGAL, ITIH1, ITIH2, ITIH3, ITIH4, ITIH5, ITM2B, ITM2C, JAM3, JCHAIN, JUP, KANSL1, KANSL2, KCNRG, KCNU1, KCTD12, KCTD4, KDM7A, KIAA1671, KIF16B, KIR2DS4, KLC4, KLHL1, KLK11, KLKB1, KNG1, KPNB1, KRT1, KRT10, KRT14, KRT16, KRT2, KRT20, KRT27, KRT5, KRT6A, KRT77, KRT78, KRT9, L1CAM, L1TD1, LAIR1, LAMP1, LAMP2, LBP, LCN1, LCN2, LCOR, LCP1, LDHA, LDHB, LGALS1, LGALS3, LGALS3BP, LGMN, LGSN, LHX9, LILRA3, LILRB2, LIN28B, LINGO3, LMAN2, LRG1, LRIT1, LRP1, LRP2, LRRC4B, LRTM1, LSAMP, LSP1, LTBP2, LTBP3, LTF, LUM, LUZP1, LYNX1, LYPLAL1, LYVE1, LYZ, MAN1A1, MAN1C1, MAN2A1, MAN2A2, MAN2B2, MANBA, MANEAL, MAP3K19, MAP3K4, MAPK1, MAPRE1, MARCKS, MAX, MBD3, MBTD1, MCAM, MCFD2, MCM3AP, MDH1, MDH2, ME1, MED1, MEGF8, MEIS2, MESD, MET, METRN, METRNL, MEX3A, MFAP2, MFAP4, MFRP, MGARP, MGAT1, MGAT5, MICOS10-NBL1, MIF, MINPP1, MMP2, MMP9, MNDA, MPO, MROH2A, MRPL13, MRPS10, MSH4, MSN, MST1, MSTN, MTOR, MTPN, MUC16, MUC19, MUC5AC, MVB12B, MXRA7, MXRA8, MYDGF, MYH10, MYL6, MYO9B, MYOC, MYSM1, MZT1, N4BP3, NAGA, NAGLU, NAP1L4, NCAM1, NCAN, NCKAP1, NDRG1, NDUFA11, NDUFA13, NDUFB4, NDUFC2, NEB, NECAB1, NECTIN1, NECTIN2, NEGR1, NEK11, NELFB, NELL2, NEMF, NENF, NEO1, NETO1, NEU1, NFASC, NGFR, NID1, NID2, NKX2-5, NLGN4Y, NLRP4, NLRP8, NMD3, NME1, NPC2, NPEPPS, NPPC, NPTX1, NPTX2, NPTXR, NPVF, NRCAM, NRIP1, NRP1, NRP2, NRXN1, NRXN2, NRXN3, NSG1, NT5DC2, NTM, NTNG1, NUCB1, NUCB2, NUDT16L1, NUDT5, NUP133, NWD1, NXN, OAF, OBSCN, OLFM1, OLFM2, OLFML3, OMD, OMG, OPTC, OR1B1, OR1K1, ORM1, ORM2, OTOF, OTUD4, P2RX4, P4HB, PADI2, PALMD, PAM, PANK2, PAPLN, PAPPA2, PARK7, PATL1, PCBD1, PCCB, PCDHAC2, PCMT1, PCOLCE, PCSK1, PCSK1N, PCSK2, PDE6D, PDE8A, PDGFRB, PDIA3, PDIA4, PDIA6, PEBP1, PEBP4, PER2, PEX11G, PFKL, PFN1, PGAM1, PGD, PGK1, PGK2, PGLS, PGLYRP1, PGLYRP2, PHOX2B, PHPT1, PI16, PI3, PIGR, PIK3IP1, PIM1, PKD2, PKM, PLA2G15, PLAG1, PLB1, PLBD2, PLD3, PLEC, PLEKHA7, PLG, PLIN3, PLOD1, PLS3, PLTP, PLXDC1, PLXDC2, PLXNB2, PMVK, PNP, PNPLA4, PODN, POFUT2, POFUT4, POLR2H, POLRMT, POMGNT1, PON1, PON3, PPEF1, PPIA, PPIB, PPIP5K1, PPP1R42, PPP2CA, PPT1, PRADC1, PRAP1, PRCP, PRDX1, PRDX2, PRDX5, PRDX6, PRELP, PRG4, PRKAR1A, PRKCSH, PRNP, PROC, PROCR, PROS1, PRR11, PRSS3, PRSS35, PRTN3, PSAP, PSMA1, PSMA2, PSMA3, PSMA4, PSMA5, PSMA6, PSMA7, PSMB1, PSMB2, PSMB3, PSMB4, PSMB5, PSMB6, PSMD11, PSMD8, PTGDS, PTK7, PTN, PTPMT1, PTPRD, PTPRF, PTPRG, PTPRS, PTPRT, PTPRZ1, PTX3, PVALB, PVR, PYGB, QPCT, QRICH2, QSOX1, QSOX2, RAB11A, RAB15, RAB31, RAB34, RAB6B, RABL3, RAC1, RACK1, RAI14, RALBP1, RAN, RARRES1, RARRES2, RBP1, RBP3, RBP4, REEP1, REG1A, RELN, RELT, RGSL1, RIC8B, RIF1, RIMS1, RIMS4, RNASE1, RNASE2, RNASE4, RNASET2, RNH1, ROBO1, RPS11, RPS2, RPS20, RPS27A, RPS3, RPS3A, RPS6KA6, RPS9, RPSA, RS1, RTBDN, RTN4, RTN4RL2, RUFY2, S100A4, S100A6, S100A7A, S100A8, S100A9, S100B, S100P, SAA4, SACK1C, SACK1H, SAG, SCG2, SCG3, SCG5, SCNN1A, SDC4, SDF4, SDK1, SELENBP1, SELENOP, SELL, SEMA3A, SEMA3B, SEMA3F, SEMA4B, SEMA6A, SEMA6D, SEMA7A, SENP3, SENP6, SERPINA1, SERPINA10, SERPINA3, SERPINA4, SERPINA5, SERPINA6, SERPINA7, SERPINB1, SERPINB11, SERPINB3, SERPINB6, SERPINC1, SERPIND1, SERPINE1, SERPINE2, SERPINE3, SERPINF1, SERPINF2, SERPING1, SERPINI1, SETX, SEZ6, SEZ6L, SEZ6L2, SFRP2, SGF29, SHANK1, SHBG, SHC3, SHMT1, SHQ1, SIAE, SLAIN2, SLC17A2, SLC25A11, SLC25A16, SLC25A18, SLC25A4, SLC2A11, SLC38A10, SLC39A10, SLC3A2, SLC4A2, SLC51B, SLX4, SLX4IP, SMPDL3A, SNED1, SNX13, SNX14, SNX29, SOD1, SOD2, SOD3, SORCS1, SORD, SORT1, SOX2, SPARC, SPARCL1, SPOCK1, SPOCK2, SPOCK3, SPON1, SPP1, SPRING1, SPTAN1, SPTB, SPTBN1, SRPK2, SSPN, ST6GALNAC5, STATH, STC2, STIP1, STK26, STK31, SULF2, SYT14, SZT2, TAC3, TADA2A, TADA2B, TAOK1, TARBP1, TBCA, TCF20, TCP1, TDRD7, TEFM, TEKTL1, TF, TFRC, TGFB2, TGFBI, THBS1, THBS4, THSD7A, THY1, TIMP1, TIMP2, TK2, TKT, TLN1, TM9SF3, TMEM132A, TMEM161A, TMEM192, TMEM63A, TMEM70, TMSB10, TMSB4X, TNC, TNFAIP6, TNR, TNRC6B, TNXB, TOB2, TP53I3, TPI1, TPM3, TPO, TPP1, TPR, TRAP1, TRH, TRIOBP, TRMT2A, TRMT61A, TSN, TTC34, TTN, TTR, TUBA1A, TUBA1B, TUBA1C, TUBB, TUBB4B, TXN, TXNL1, UBA1, UBAP1, UBB, UBE2N, UBE2V1, UBR1, UBXN7, UCHL1, UCK1, UGP2, UNC80, UPP1, UQCR10, VASN, VAT1, VCAM1, VCAN, VCP, VGF, VIM, VIPAS39, VMO1, VPS13D, VPS26A, VSIG10, VSIG4, VSTM2A, VSTM2B, VTN, VWA1, WDR1, WFDC1, WFDC2, WFIKKN2, WIF1, WNK2, WWC2, XIRP2, XPNPEP3, XYLT1, XYLT2, YIPF3, YWHAB, YWHAE, YWHAG, YWHAH, YWHAQ, YWHAZ, ZCWPW1, ZFR, ZFR2, ZMYM1, ZNF184, ZNF407, ZNF471, ZNF48, ZNF774, ZNF80, ZXDA
Column: 1559-0275-11-29-S2.xls-Vitreous_peptide_list-Unnamed_2
Caption: algorithms Mascot, SEQUEST and X! Tandem against NCBI RefSeq 59 human protein database containing 36,**2**  Additional file 2: Table S2A list of all peptides identified in the vitreous humor  Click here for file

Paper: PMC4106660
